Gene lists read by software from the paper's tables and supplementary files (Rummagene). Names were converted to human gene symbols, whatever the organism studied; row order is not kept.

Genes (5): EME1 ATM EGFR XRCC4 BICRA
Column: oncotarget-07-63640.nxml--Gene
Caption: The stratified analyses of two histological subtypes indicated that the protective effect of EGFR rs730**4**  Summary results for SNPs associated with non-astrocytoma subtypeEGFREME1ATMGLTSCR1XRCC4

Paper: PMC5325391
